Gene lists read by software from the paper's tables and supplementary files (Rummagene). Names were converted to human gene symbols, whatever the organism studied; row order is not kept.

Genes (13): CORIN, DDC, EN1, FOXA2, GAPDH, LMX1A, LMX1B, MAP2, NR4A2, OTX1, OTX2, SHH, TH
Column: mmc2.docx-1-GENE_NAME
Caption: Supplementary_File2

Paper: PMC7821040
